Paper: PMC11600669
Gene lists read by software from the paper's tables and supplementary files (Rummagene). Names were converted to human gene symbols, whatever the organism studied; row order is not kept.

Column: main.nxml-Table_4-Unnamed_0
Genes (7): ABCB11, CA2, MAOB, PPARA, PPARD, RARG, TBXAS1
